Source: Rummagene, which extracts columns of genes from supplementary tables. Genes are given as human symbols even where the study used another organism, and not in the table's order.

Genes (199): ACSL3, ACTR1A, ADNP, AHCYL1, AIRIM, AK6, ARHGAP1, ARHGDIA, ARNT, ATP5ME, BCL11B, BRAT1, C6orf136, C8orf33, CCND1, CCNE1, CDAN1, CDC25A, CDC40, CDK5, CDK6, CFAP410, CFLAR, CHKA, CNPPD1, CORO1C, CR1, CREBBP, CYB5B, DDX23, DERL2, DNM1L, DNM2, DPF2, DPPA5, E2F3, EHMT1, ELF2, ENO1, EP300, ESCO1, EXOC3, FARSA, FIGNL1, FKBP6, FOXA2, FOXF1, FOXK1, FOXO3, FRA10AC1, GAB2, GATA3, GATAD2A, GJD4, GMNN, GNB1, GOLGA6L1, GSK3A, GSK3B, GSPT1, GTF2F2, GTSE1, HACD2, HMGCS1, HMMR, HNRNPA1, HSD17B7, ICE1, ICMT, IFNAR2, ING5, IRF9, ITGA4, ITGAV, JAK1, KDF1, KHDC4, KIFBP, KLF4, KNTC1, KRAS, LDLR, LZTR1, MARCHF5, MARS2, MBTD1, MDM2, MEIS1, MEN1, MFAP1, MIB1, MPC2, MYOD1, MYRF, MZT1, NAIP, NARS1, NCOA6, NDUFA8, NF2, NHLRC2, NIBAN2, NPEPPS, NPIPB5, NRAS, NUDT4, NUMB, NUP98, NXT1, OR4N4, OST4, PCDHA11, PDCD2, PDCD6, PDGFRA, PDS5A, PEX26, PGBDF, PIGS, PLAGL2, PLCG1, PMVK, PPIP5K2, PPP2R1A, PPP5C, PRR12, PSENEN, PSMG1, PSPC1, PTBP1, PTEN, PTPRF, PTPRG, RABGGTB, RAD9A, RAN, RARG, RASA1, RASA4B, RBFOX2, RBX1, RFC4, RHBDL1, RIC1, RNF41, RUNX2, RXRA, SAFB, SCAF1, SCD, SCYL1, SDHAF1, SEC24C, SEPHS2, SLC71A1, SMARCA4, SMARCE1, SMC2, SNAP23, SNAPC3, SNRPB2, SP2, SPAG11B, SRD5A3, SRRM2, STARD7, TATDN1, TBC1D3, TBL1XR1, TIMM8B, TM2D2, TP53, TRAF2, TRIB1, TSPYL5, TUBG1, TYMS, UBE2D3, UBE2N, UFC1, USE1, USP1, USP45, VHL, VKORC1L1, VPS4A, VWA1, WASHC2C, WBP1, WRAP53, YPEL4, ZBTB10, ZBTB18, ZNF148, ZNF384, ZNF407, ZNF658, ZNF787, ZRANB2
Column: 41467_2022_28045_MOESM7_ESM.xlsx-fig_5e-L200_genes

Genes (497): AARS1, ACTL6A, AFG2B, ALDOA, ALG11, ALG2, ANAPC11, ANAPC2, ANAPC4, ANKLE2, ARIH1, ARL2, ARMC7, ATP1A1, ATP2A2, ATP6V0B, ATP6V0C, ATP6V1A, ATP6V1B2, ATP6V1F, ATP6V1G1, AURKB, BIRC5, BMS1, BOP1, BRF2, BUB1B, BUB3, BUD31, BYSL, CAPZB, CARS1, CCNA2, CCT2, CCT3, CCT4, CDC123, CDC16, CDC20, CDC23, CDC27, CDC45, CDC5L, CDC7, CDCA8, CDK1, CDK11A, CDK7, CDK9, CDT1, CENATAC, CENPK, CENPN, CENPW, CHAF1B, CHEK1, CHERP, CHMP2A, CHMP5, CHMP6, CIAO1, CKAP5, CLNS1A, CLTC, CNIH4, CNOT3, COPA, COPB1, COPB2, COPG1, COPS5, COPS6, CPSF1, CPSF4, CRCP, CRNKL1, CSE1L, CTCF, CWC22, CYC1, CYCS, DAD1, DBR1, DCTN5, DDB1, DDX10, DDX41, DDX42, DDX47, DDX49, DDX54, DDX55, DDX56, DHDDS, DHPS, DHX15, DHX33, DHX37, DHX8, DMAP1, DNAJC17, DNAJC9, DONSON, DPAGT1, DTL, DTYMK, DUT, DYNC1H1, DYNC1I2, DYNLRB1, ECD, EEF2, EFTUD2, EIF1AD, EIF2B2, EIF2B3, EIF2S1, EIF3A, EIF3B, EIF3E, EIF3G, EIF3I, EIF4A1, EIF4A3, EIF5, ELP5, ELP6, EPRS1, ERH, ESPL1, ETF1, EXOSC4, EXOSC8, FARSB, FBL, FOXD4, GEMIN5, GGPS1, GGTLC2, GINS1, GINS2, GPN1, GPN2, GPN3, GTF2A2, GTF2B, GTF3A, GTPBP4, GUK1, HARS1, HARS2, HAUS1, HAUS5, HDAC3, HEATR1, HINFP, HNRNPH1, HNRNPK, HNRNPM, HSPA9, HSPD1, HYOU1, IARS1, IARS2, IK, IMP3, IMP4, INTS3, INTS4, INTS9, ISCU, KARS1, KIF11, KIF18A, KIF23, KPNB1, LETM1, LONP1, LRPPRC, LRR1, LSM2, LSM7, LUC7L3, LYRM4, MAD2L2, MAK16, MASTL, MCM2, MCM5, MCM7, MDN1, MED11, MED30, MED8, METTL16, MIS18A, MIS18BP1, MMS22L, MRPL10, MRPL21, MRPL33, MRPL43, MRPS11, MRPS23, MTBP, MTOR, MTPAP, MVK, MYC, NAA15, NAA50, NACA, NCAPG, NCBP1, NCBP2, NDC80, NEDD1, NEDD8, NELFB, NFS1, NIFK, NIP7, NOC3L, NOC4L, NOL10, NOP16, NOP2, NOP56, NOP58, NUDT21, NUP205, NUP43, NUP85, NUP93, NUS1, NUTF2, ORC6, OSGEP, PABPN1, PAFAH1B1, PAK1IP1, PAM16, PCBP1, PCBP2, PCNA, PDCD11, PDRG1, PELP1, PFDN1, PFDN2, PHF5A, PLK1, PMPCA, PMPCB, POLD3, POLE, POLE2, POLR1A, POLR1C, POLR2B, POLR2C, POLR2D, POLR2E, POLR2I, POLR2L, POLR3A, POLR3B, POLR3H, POLR3K, POP5, PPAN, PPP1R12A, PPP4C, PPWD1, PRC1, PRELID1, PRIM1, PRMT1, PRMT5, PRPF19, PRPF31, PRPF38A, PRPF38B, PRPF6, PRPF8, PSMA1, PSMA2, PSMA3, PSMA4, PSMA5, PSMA6, PSMA7, PSMB2, PSMB3, PSMB4, PSMB5, PSMB6, PSMC3, PSMC5, PSMD13, PSMD14, PSMD3, PSMD4, PSMD6, PSMD7, PSMG4, PTPN23, PUF60, RABGGTA, RACGAP1, RAD21, RAE1, RBM14, RBM22, RBM25, RBM8A, RCC1, RFC2, RFC3, RNGTT, RNPC3, RPA1, RPA2, RPAIN, RPAP1, RPL10A, RPL11, RPL12, RPL14, RPL17, RPL18, RPL19, RPL23, RPL24, RPL27, RPL27A, RPL3, RPL31, RPL35, RPL37, RPL4, RPL5, RPL7, RPL7A, RPL8, RPL9, RPLP0, RPLP2, RPP21, RPP30, RPP40, RPS11, RPS12, RPS13, RPS15A, RPS16, RPS19, RPS20, RPS24, RPS25, RPS27A, RPS28, RPS29, RPS3, RPS6, RPS8, RPS9, RRM1, RRM2, RRP12, RSL1D1, RSL24D1, RUVBL1, RUVBL2, SAE1, SAP18, SAP30BP, SBDS, SBNO1, SDE2, SEC13, SEC61A1, SF1, SF3A1, SF3A2, SF3A3, SF3B1, SF3B3, SF3B4, SF3B5, SFPQ, SLC39A7, SLU7, SMARCB1, SMC3, SMC4, SMG1, SMU1, SNAPC1, SNAPC2, SNAPC5, SNRNP200, SNRNP25, SNRNP70, SNRPA1, SNRPB, SNRPC, SNRPD1, SNRPD2, SNRPE, SNRPF, SNRPG, SNW1, SOD1, SOD2, SPC24, SPC25, SRBD1, SRP14, SRP54, SRSF11, SRSF2, SRSF3, SRSF7, SS18L2, SSU72, SUPT5H, SUPT6H, SUPV3L1, SYS1, TAF1C, TAF6, TAMM41, TARS1, TARS2, TBCB, TCP1, THAP1, THOC7, TIMELESS, TIMM10, TINF2, TNPO3, TOMM22, TONSL, TOP2A, TPX2, TRAPPC1, TRAPPC3, TRAPPC4, TRIAP1, TRMT112, TRNT1, TRRAP, TSR1, TTC27, TUBB, TUBGCP2, TUT1, TXN, U2AF2, UBE2M, UBL5, UBR4, UBTF, UQCRH, URB1, USP36, USP5, UTP15, UTP20, VCP, VMA22, VPS25, WBP11, WDR18, WDR43, WDR5, WDR7, WDR74, WDR75, WDR77, WDR82, WEE1, WNK1, XAB2, XPO1, XRCC6, XRN2, YARS1, YARS2, YKT6, YRDC, ZBTB11, ZMAT2, ZMAT5, ZNHIT2
Column: 41467_2022_28045_MOESM7_ESM.xlsx-fig_6c-Inferred_from_L200_standalone

Genes (497): AARS1, ACTL6A, ADSL, AFG2B, ALDOA, ALG11, ALG2, ANAPC11, ANAPC2, ANAPC4, ANKLE2, ARCN1, ARIH1, ARL2, ARMC7, ATP1A1, ATP2A2, ATP6V0B, ATP6V0C, ATP6V1A, ATP6V1B2, ATP6V1F, ATP6V1G1, AURKB, BIRC5, BOP1, BRF2, BUB1B, BUB3, BUD31, BYSL, CAPZB, CARS1, CCNA2, CCT2, CCT3, CCT4, CDC123, CDC16, CDC20, CDC23, CDC27, CDC45, CDC5L, CDC7, CDCA8, CDIPT, CDK1, CDK11A, CDK7, CDK9, CDT1, CENATAC, CENPK, CENPN, CENPW, CHAF1A, CHAF1B, CHEK1, CHERP, CHMP2A, CHMP4B, CHMP6, CIAO1, CKAP5, CLNS1A, CLTC, CNOT3, COPA, COPB1, COPB2, COPE, COPG1, COPS3, COPS4, COPS5, COPS6, CPSF1, CPSF4, CRCP, CRNKL1, CSE1L, CSNK2B, CTCF, CWC22, DAD1, DBR1, DCTN5, DCTN6, DDB1, DDX10, DDX41, DDX47, DDX49, DDX54, DDX55, DDX56, DHDDS, DHX15, DHX33, DHX37, DHX8, DNAJC17, DNAJC9, DONSON, DPAGT1, DPH3, DTL, DTYMK, DUT, DYNC1H1, DYNC1I2, DYNLRB1, ECD, ECT2, EEF2, EIF1AD, EIF2B3, EIF2S1, EIF3A, EIF3B, EIF3D, EIF3E, EIF3G, EIF3I, EIF4A1, EIF4A3, EIF5, ELP3, ELP5, ELP6, ERH, ESPL1, ETF1, EXOSC6, EXOSC8, FARSB, FBL, FEN1, FNTB, GEMIN5, GGPS1, GGTLC2, GINS1, GINS2, GINS3, GPN1, GPN2, GPN3, GTF2A2, GTF2B, GTF2E1, GTF3A, GTPBP4, GUK1, HARS1, HAUS1, HAUS5, HDAC3, HEATR1, HINFP, HNRNPH1, HNRNPK, HSPA5, HSPA9, HYOU1, ILF3, IMP3, IMP4, INTS3, INTS9, ISCU, ISY1, KANSL3, KARS1, KIF11, KIF18A, KIF23, KPNB1, LETM1, LONP1, LRR1, LSM2, LSM7, LUC7L3, LYRM4, MAD2L2, MAK16, MASTL, MCM2, MCM5, MCM7, MDN1, MED11, MED30, MED8, METTL16, MIS18A, MIS18BP1, MMS22L, MTBP, MTOR, MVK, MYC, NAA15, NAA50, NACA, NCAPG, NCBP2, NDC80, NEDD1, NEDD8, NELFB, NFS1, NIFK, NIP7, NOC3L, NOC4L, NOL10, NOL6, NOL9, NOP16, NOP2, NOP56, NOP58, NUDT21, NUF2, NUP133, NUP43, NUP85, NUP93, NUS1, ORC6, OSGEP, PABPN1, PAFAH1B1, PAK1IP1, PAM16, PCBP1, PCBP2, PCNA, PDCD11, PDRG1, PELP1, PFDN2, PFDN6, PHB1, PHF5A, PLK1, PMPCA, PMPCB, POLD3, POLE, POLE2, POLR1A, POLR1B, POLR1C, POLR2B, POLR2C, POLR2D, POLR2E, POLR2I, POLR2L, POLR3A, POLR3B, POLR3H, POLR3K, POP5, PPA1, PPAN, PPP1R12A, PPP1R8, PPP4C, PPWD1, PRC1, PRELID1, PRIM1, PRMT1, PRMT5, PRPF19, PRPF31, PRPF38A, PRPF38B, PRPF6, PRPF8, PSMA1, PSMA2, PSMA3, PSMA4, PSMA5, PSMA6, PSMA7, PSMB2, PSMB3, PSMB4, PSMB5, PSMB6, PSMC3, PSMC5, PSMC6, PSMD13, PSMD14, PSMD3, PSMD4, PSMD6, PSMD7, PSMG4, PTPN23, PUF60, RABGGTA, RACGAP1, RAD21, RAE1, RBM22, RBM25, RBM8A, RCC1, RFC2, RFC3, RNGTT, RNPC3, RPA1, RPA2, RPAIN, RPAP1, RPL10A, RPL11, RPL12, RPL14, RPL17, RPL18, RPL19, RPL23, RPL24, RPL27, RPL27A, RPL3, RPL31, RPL35, RPL37, RPL4, RPL5, RPL7, RPL7A, RPL8, RPL9, RPLP0, RPLP2, RPN1, RPP21, RPP40, RPS11, RPS13, RPS15A, RPS16, RPS19, RPS20, RPS24, RPS25, RPS27A, RPS28, RPS29, RPS3, RPS6, RPS8, RPS9, RRM1, RRM2, RRP12, RSL1D1, RSL24D1, RUVBL1, RUVBL2, SAE1, SAP18, SAP30BP, SBDS, SBNO1, SDE2, SEC13, SEC61A1, SENP6, SF1, SF3A1, SF3A2, SF3A3, SF3B1, SF3B3, SF3B4, SF3B5, SFPQ, SLC39A7, SLC7A6OS, SLU7, SMC3, SMC4, SMG1, SMU1, SNAPC1, SNAPC2, SNAPC5, SNRNP200, SNRNP25, SNRNP27, SNRPA1, SNRPB, SNRPD1, SNRPD2, SNRPE, SNRPF, SNRPG, SNW1, SOD1, SPC24, SPC25, SRBD1, SRP14, SRP54, SRSF11, SRSF2, SRSF3, SRSF7, SS18L2, SSRP1, SSU72, SUPT5H, SUPT6H, SYS1, TAF1C, TAF6, TAMM41, TANGO6, TARS1, TBCB, TCP1, THAP1, THOC7, TIMELESS, TIMM10, TINF2, TNPO3, TOMM22, TONSL, TOP2A, TRAPPC1, TRAPPC3, TRAPPC4, TRAPPC8, TRIAP1, TRMT112, TRNT1, TRRAP, TSR1, TTC27, TUBB, TUBGCP2, TUT1, TXN, U2AF2, UBE2M, UBL5, UBR4, UBTF, UQCRH, URB1, USP36, USP5, UTP15, UTP20, VARS1, VCP, VPS25, WBP11, WDR12, WDR18, WDR43, WDR5, WDR55, WDR74, WDR75, WDR77, WDR82, WEE1, WNK1, XAB2, XPO1, XRCC6, XRN2, YARS1, YARS2, YKT6, YRDC, ZBTB11, ZMAT2, ZMAT5, ZNF830, ZNHIT2
Column: 41467_2022_28045_MOESM7_ESM.xlsx-fig_6c-Inferred_from_L200_Brunello

Genes (497): AARS1, ADSL, AFG2B, AFG3L2, ALDOA, ALG2, ANAPC11, ANKLE2, AP2S1, AQR, ARL2, ARMC7, ATP1A1, ATP2A2, ATP6V0B, ATP6V0C, ATP6V0D1, ATP6V1A, ATP6V1B2, ATP6V1E1, ATP6V1F, AURKB, BIRC5, BUB3, BUD31, CAPZB, CARS1, CCNA2, CCNH, CCT2, CCT3, CCT4, CCT6A, CDC123, CDC16, CDC20, CDC23, CDC27, CDC37, CDC45, CDC5L, CDC6, CDC7, CDCA8, CDK1, CDK7, CEBPZ, CENATAC, CENPK, CENPW, CHAF1A, CHAF1B, CHEK1, CHMP2A, CHMP6, CIAO1, CKAP5, CLNS1A, CLP1, CLTC, CNOT3, COPA, COPB1, COPB2, COPE, COPG1, COPS5, COPS6, CPSF2, CPSF3, CRCP, CRNKL1, CSE1L, CTDP1, DAD1, DARS1, DBR1, DDB1, DDX10, DDX20, DDX42, DDX47, DDX49, DDX54, DDX55, DDX56, DHDDS, DHX15, DHX33, DHX37, DHX8, DIMT1, DONSON, DPAGT1, DPH3, DTL, DTYMK, DUT, DYNC1H1, DYNLRB1, ECD, EEF2, EFTUD2, EIF2B2, EIF2B3, EIF2B4, EIF2S1, EIF3A, EIF3B, EIF3D, EIF3I, EIF4A1, EIF4A3, EIF4E, EIF5, EIF6, ELL, ELP3, EPRS1, ERCC2, ERCC3, ERH, ESPL1, ETF1, EXOSC4, EXOSC6, EXOSC8, FBL, FIP1L1, GAPDH, GEMIN5, GGPS1, GGTLC2, GINS1, GINS2, GINS4, GNL3, GOSR2, GPN1, GPN2, GRB2, GRPEL1, GTF2A2, GTF2B, GTPBP4, GUK1, H2BC15, HARS1, HAUS4, HAUS5, HEATR1, HINFP, HNRNPK, HNRNPU, HSPA5, HSPA9, HSPD1, HYOU1, IARS1, IK, ILF3, IMP3, IMP4, INTS1, INTS3, INTS9, ISY1, KANSL3, KARS1, KAT8, KIF11, KIF18A, KIF23, KPNB1, LARS1, LRR1, LSM2, LSM3, LSM4, LSM7, LUC7L3, MAK16, MAT2A, MCM3AP, MCM5, MCM7, MDN1, MED11, MED30, MED4, MEPCE, MMS22L, MPHOSPH10, MTBP, MTOR, MVK, MYC, NAA50, NAPA, NAT10, NCBP1, NCBP2, NDC80, NEDD1, NEDD8, NFS1, NIFK, NIP7, NOB1, NOC4L, NOL10, NOL9, NOP14, NOP16, NOP56, NOP58, NSA2, NUBP1, NUDT21, NUF2, NUP160, NUP43, NUP85, NUP93, NUS1, NUTF2, NXF1, ORC6, PAFAH1B1, PAK1IP1, PCBP1, PCID2, PCNA, PDCD11, PDRG1, PFDN2, PFDN6, PGD, PHAX, PHB1, PHB2, PHF5A, PLK1, PMF1, POLD1, POLD3, POLE, POLE2, POLR1A, POLR1B, POLR1C, POLR1F, POLR1H, POLR2B, POLR2C, POLR2D, POLR2E, POLR2F, POLR2G, POLR2I, POLR2K, POLR2L, POLR3A, POLR3B, POLR3C, POLR3H, POLR3K, POP5, PPAN, PPIL2, PPP1R10, PPP1R7, PPP1R8, PPP4C, PPWD1, PRC1, PREB, PRELID1, PRIM1, PRMT1, PRMT5, PRPF19, PRPF31, PRPF38A, PRPF38B, PRPF8, PSMA1, PSMA2, PSMA3, PSMA4, PSMA5, PSMA6, PSMA7, PSMB1, PSMB2, PSMB3, PSMB4, PSMB5, PSMB6, PSMB7, PSMC1, PSMC3, PSMC4, PSMC6, PSMD11, PSMD12, PSMD14, PSMD2, PSMD3, PSMD4, PSMD6, PSMD7, PSMG3, PUF60, PWP2, PYROXD1, RABGGTA, RAD51, RANGAP1, RBBP4, RBM22, RBM25, RBM39, RBM8A, RCC1, RFC2, RFC3, RFC5, RIOK2, RNGTT, RPA1, RPA2, RPA3, RPAP1, RPE, RPL10A, RPL11, RPL12, RPL14, RPL17, RPL18, RPL19, RPL23, RPL24, RPL27, RPL27A, RPL3, RPL31, RPL34, RPL35, RPL36, RPL37, RPL37A, RPL38, RPL4, RPL5, RPL7, RPL7A, RPL8, RPL9, RPLP0, RPLP2, RPP21, RPP30, RPS10, RPS11, RPS12, RPS13, RPS15, RPS15A, RPS16, RPS19, RPS20, RPS21, RPS23, RPS24, RPS27A, RPS28, RPS29, RPS3, RPS5, RPS6, RPS8, RPS9, RRM1, RRM2, RRP12, RSL24D1, RUVBL1, RUVBL2, SACM1L, SAE1, SAP18, SAP30BP, SBDS, SBNO1, SDE2, SEC61A1, SEH1L, SF1, SF3A1, SF3A2, SF3A3, SF3B1, SF3B3, SF3B4, SF3B5, SFPQ, SMC4, SMU1, SNAPC1, SNRNP200, SNRNP25, SNRNP35, SNRNP70, SNRPA1, SNRPB, SNRPD1, SNRPD2, SNRPD3, SNRPE, SNRPF, SNRPG, SNW1, SOD1, SPC24, SRP14, SRP54, SRSF1, SRSF2, SRSF3, SRSF7, SS18L2, SSRP1, SSU72, SUPT16H, SUPT5H, SUPT6H, SYS1, TAF1C, TAF6, TANGO6, TBCB, TBCD, TCP1, THAP1, TICRR, TIMELESS, TIMM10, TIMM13, TINF2, TOMM40, TOP2A, TPI1, TRAPPC1, TRAPPC3, TRAPPC4, TRIAP1, TRMT112, TRRAP, TTC27, TUBB, TUBGCP2, TUT1, TXN, U2AF1, UBE2L3, UBL5, UBR4, UBTF, UPF1, URI1, USP39, UTP15, UTP20, VARS1, VCP, VPS25, VPS28, WDR18, WDR33, WDR43, WDR70, WDR74, WDR75, WDR77, WDR82, WEE1, XAB2, XPO1, XRCC6, YARS1, YARS2, YRDC, ZBTB11, ZNF207, ZNHIT2
Column: 41467_2022_28045_MOESM7_ESM.xlsx-fig_6c-Measured

Paper: PMC8810922 (part 2 of 2)
